Gene lists read by software from the paper's tables and supplementary files (Rummagene). Names were converted to human gene symbols, whatever the organism studied; row order is not kept.

Genes (61): ADD1, AKT2, BAG3, CCND1, CD151, CD1A, CD24, CD3D, CDC25B, CHERP, DAD1, DAP, DOK2, EP300, FOSB, FOXJ1, FOXK2, FURIN, GAB2, HDAC5, HEXA, HLA-DRB3, HSPB1, IL15RA, IL2RG, IL6R, ILF3, LAMP2, LAT, MAP2K6, MAPK8IP1, MCAM, MGMT, MPG, NFAT5, NFKB2, NMI, PDK2, PIAS4, PPP1R16B, PRKACA, PRPF40A, PTGER4, RAN, RFXANK, RGS13, SERPINB2, SMAD3, SMO, SNRNP70, STK38, TCIRG1, THBS1, TLR1, TLR4, TNFRSF1B, VEGFA, VIM, YBX3, YY1, ZFHX3
Column: pmed.0040023.st002.xls-Feuil1-Unnamed_4
Caption: are listed in Table S1 (genes overexpressed in GVHD+ relative to GVHD− donors) and **Table S2**  Genes Repressed in GVHD+ Relative to GVHD− Donors(23 KB XLS)  Click here for additional data file

Genes (41): AIFM1, ANXA5, BCAP31, CD63, CD81, CDC25A, CDC42, CKS2, CPE, CXCR6, FAF1, GADD45G, GAPDH, GSR, HDAC2, IFNAR2, IFRD1, IGFBP2, IL1R1, IRF3, LIG4, MAP2K1, MME, MPG, MYCL, PPIE, PRF1, RAN, RANBP2, RASGRP1, RHOA, SH3KBP1, SKP2, SMAD1, SNRPN, SOCS5, STAT1, TFAP2C, TFRC, TRIM22, YWHAQ
Column: pmed.0040023.st001.xls-Feuil1-Unnamed_4
Caption: and have a demonstrated or putative function in T cell biology are listed in **Table S1**  Genes Overexpressed in GVHD+ Relative to GVHD− Donors(22 KB XLS)  Click here for additional data file

Paper: PMC1796639
